Paper: PMC5320749
Gene lists read by software from the paper's tables and supplementary files (Rummagene). Names were converted to human gene symbols, whatever the organism studied; row order is not kept.

Column: WJD-8-56.nxml--Gene
Caption: A one-step quantitative RT-PCR kit (Invitrogen) was used to amplify **1**  The sequence of the polymerase chain reaction primers used in the experiments18 SXBP1XBP1-SPLICEDPERKIRE1αATF6CHOPTXNIP
Genes (5): EIF2AK3, DDIT3, ATF6, XBP1, TXNIP
